Paper: PMC11041766
Gene lists read by software from the paper's tables and supplementary files (Rummagene). Names were converted to human gene symbols, whatever the organism studied; row order is not kept.

Column: 41586_2024_7260_MOESM7_ESM.xlsx-MIRAS_vs_Ct_p_0_05-Transcriptome_of_MIRAS_patients_Control_cerebral_cortex_autopsies_N_3_MIRAS_patients_N_5_controls_showing_genes_with_p_0_05_Wald_test
Genes (242): IFIT1, STAT1, IRF7, SRA1, SP110, CLPP, RPS2, GCH1, DIRAS2, OAS3, FBRS, FABP6, SOX8, BORCS8, CRMP1, MTA2, ZNF606, RPS16, RINT1, GBP1, SHISA5, SMARCD2, MBP, CDH9, CTSO, HERC5, DDX60L, IFI16, TRIM22, BEST1, LLGL1, OLFML2A, NLRC5, SEPTIN4, PRSS3, STAC, TMC2, IQCK, STAB1, HLA-C, IFI44, HLA-F, MRO, DIRAS3, ZDHHC11, OAS1, ZNF544, ATP5MC2, S100A11, ZNG1B, FAM43B, SAMD9L, CMPK2, SPAG4, GBP3, RBCK1, PAIP2B, IFIT2, AZGP1, NWD1, GBP4, LAP3, BCL6, RNF2, RASGRP1, PKP4, XAF1, SAMSN1, PLS1, CRACR2B, CFAP61, FRMD6, RSAD2, ACBD7, DOCK10, SLC5A6, ZUP1, PLIN2, CXCR4, USE1, CDIN1, SAMD9, PPARA, SAMD5, CXCL11, ARHGEF6, ETHE1, TMEM106A, NCOR2, ELK3, PCDHA10, DTX3L, QRICH2, TRIM5, MIEN1, CACNA2D2, DNMT3A, ZNF582, EPSTI1, CABP1, BAZ1A, MADCAM1, HNRNPH1, CYTH4, EIF2AK2, DBX2, S100A16, SEMA3E, ISG20, MRPL41, LINS1, BICRA, HBA2, RIGI, USP18, CFAP74, TRIM69, EEF1AKMT3, TAGLN2, ACBD3, EGFL7, HNMT, APOA2, ZNF550, ANKRD30A, THBS1, LYSMD1, ZNF44, USH1C, RPL13, IL33R, SLCO1C1, UTP23, TAP1, OLFML3, KDM3A, RAB18, CCL5, RPH3A, IFI6, PARP14, METRNL, FPGT, NUPR1, CTNNB1, GEMIN7, IFITM2, RPLP2, HILPDA, GJA4, CALB2, SP100, MX2, DOHH, XAB2, HLA-E, PRKCZ, CNNM2, OASL, DAPK2, IFI35, AGA, HELZ2, NMB, NKAIN3, SULF1, COPG2, IFI44L, PLSCR1, TM4SF1, FILIP1, ANKRD18A, TYMP, SLC15A3, IL18BP, CEMIP2, GYG2, IRF9, ZBTB24, LCA5, LRRC75A, STARD13, RAP2B, IFITM1, PALB2, PLCXD2, RPL8, HBA1, GARIN5A, ETFB, CLCC1, PARP9, SLC9A9, SECTM1, MAFF, SOCS3, BST2, ATXN3, DEF8, IGDCC4, H1-0, SHE, PATE2, SLC11A1, SKIL, LPAR4, GPR37, IFIT3, ANXA1, MEGF10, KNG1, RFTN2, OAS2, PAQR6, RPS5, ADM, TIMM10, RABL2B, MX1, GPNMB, TP53INP2, RAC1, IRF1, TMT1B, PSMB8, PSME2, PARP16, TMEM225B, ENO3, DDX60, ADTRP, KCNJ14, SPHK1, SLC22A6, USP53, ISG15, PPM1J, SLC6A9, SNRPB, HERC6, PLA2G15, IFIH1

Column: 41586_2024_7260_MOESM7_ESM.xlsx-MIRAS_vs_Ct_p_0_05-Unnamed_1
Genes (234): FABP6, FAM43B, CFAP61, SHISA5, IFITM2, KDM3A, ATXN3, DTX3L, CRMP1, TIMM10, LCA5, IL18BP, LLGL1, APOA2, SPHK1, CMPK2, IFI16, TAGLN2, GPR37, EEF1AKMT3, USP18, HNMT, IRF9, FPGT, RPS16, SLC11A1, RAC1, MRPL41, RSAD2, GBP1, IFI44, HBA2, PRKCZ, ETHE1, MRO, GCH1, HLA-F, SLC5A6, STAB1, SMARCD2, ZUP1, TMC2, STARD13, PAQR6, MAFF, AZGP1, LAP3, ELK3, STAT1, SPAG4, DEF8, BAZ1A, SNRPB, RIGI, ENO3, NMB, OAS2, IRF7, CLPP, PLSCR1, RPL8, IFI44L, PLCXD2, ZNF544, SRA1, PLS1, PALB2, LINS1, DDX60, SLC22A6, CXCL11, CYTH4, ANKRD18A, ARHGEF6, IQCK, TMEM106A, SEMA3E, DBX2, TMT1B, SULF1, SOX8, RBCK1, FRMD6, ETFB, CEMIP2, SAMD5, ISG15, GYG2, MTA2, SP110, UTP23, PAIP2B, TMEM225B, USH1C, HERC6, ADTRP, MX1, ZNG1B, PPM1J, SLC6A9, PPARA, SKIL, RAP2B, PARP9, SLCO1C1, OASL, ZBTB24, RPLP2, IFIT3, CTSO, IGDCC4, IFI6, TYMP, MX2, DOHH, XAB2, HBA1, DDX60L, HILPDA, RASGRP1, BEST1, DOCK10, XAF1, OLFML2A, LPAR4, QRICH2, RPS5, CLCC1, SECTM1, CABP1, NKAIN3, SLC15A3, EIF2AK2, NWD1, S100A16, S100A11, RPL13, BORCS8, MIEN1, GBP3, SEPTIN4, PARP16, IFIH1, DIRAS3, IRF1, IL33R, RAB18, DAPK2, DNMT3A, EPSTI1, PARP14, STAC, GEMIN7, IFIT1, BCL6, GPNMB, SHE, ANKRD30A, PCDHA10, RINT1, NUPR1, COPG2, RPH3A, GJA4, SLC9A9, CRACR2B, METRNL, PLA2G15, EGFL7, IFI35, ACBD7, KNG1, TRIM69, GBP4, ISG20, USE1, TM4SF1, SAMSN1, CFAP74, RPS2, BST2, TRIM22, OAS3, ATP5MC2, PATE2, SAMD9, MEGF10, USP53, OLFML3, CDIN1, ZNF550, PRSS3, BICRA, CXCR4, HELZ2, PKP4, RABL2B, ZNF606, AGA, H1-0, SOCS3, KCNJ14, FBRS, RFTN2, DIRAS2, ZDHHC11, MADCAM1, NLRC5, IFIT2, HERC5, CNNM2, PLIN2, HAPSTR2, CACNA2D2, ADM, FILIP1, ZNF582, OAS1, RNF2, MBP, ACBD3, TP53INP2, SP100, ZNF44, LRRC75A, THBS1, GARIN5A, LYSMD1, TRIM5, CTNNB1, ANXA1, SAMD9L, CDH9, IFITM1

Column: 41586_2024_7260_MOESM8_ESM.xlsx-MIRAS_vs_Control_p_0_05-Unnamed_2
Genes (234): DNM1L, CIAO2B, YWHAZ, PDZD11, IQSEC1, SHISA4, CUTA, UBE2M, TRMT112, HGS, MPST, KRAS, TFAM, CCT2, RPL6, MAP7D1, USP38, SMAP1, APOC3, NCALD, FAM171A2, RPL13, MTRES1, EEF1E1, NDUFB11, YWHAB, DNAJC6, PTP4A2, SLC3A2, ALDH6A1, ARMC1, ISCA1, DUSP3, CIRBP, PBXIP1, ASRGL1, RBP1, CAMK2B, RPS3A, CAMK2D, ACP1, RPL11, SLC4A4, AIMP1, AP1S1, MACROH2A1, DLG2, CA4, NDUFA8, TWF1, VBP1, PLBD2, FAM3C, RAB35, ATP6V1F, RPS5, NDUFS7, STXBP6, HRAS, AGFG1, PPP3CA, ACBD6, RPL19, PCSK2, NDUFA13, NDUFB5, PPIA, RPL18A, FHL1, RPL7, C1QB, SNAPIN, PPP1R7, UBE2V1, PSMB5, EPB41L2, REEP5, ADO, YWHAG, GGT7, FN3KRP, NDUFB4, RAP2B, HINT3, YWHAQ, TKT, ANK1, RPL13A, CHMP2A, RPS9, SPTBN4, MUSTN1, MAPRE3, TUSC2, HSPD1, DCTN3, FRRS1L, RPL8, RAB2A, LRRC59, DKK3, ARL3, HPCAL4, RPS6, FERMT2, VSNL1, RAB21, ATP5F1B, RFTN1, RGMA, ATP5PD, ARHGDIA, PTMS, MRPL55, NUDT2, TSR2, COX4I1, AP3S1, NDUFB10, TRA2A, PGRMC1, DTD1, CNN3, PARK7, LGMN, DCTN2, NDUFB8, RAB7A, ENTPD1, GSK3B, BAD, RTN4R, ELOB, SYT3, OSTF1, TXNDC5, OCIAD1, HINT1, PPIF, PLPPR4, PARP1, TRAPPC1, RPL12, HTRA1, RPL7A, DYNC1H1, HSPA4L, TMED9, CCAR2, GABRA3, KIAA0513, UQCRC1, NDUFB7, CA11, SAFB, RPL15, ACAA1, CAMSAP2, HSPA1L, GRIPAP1, BCKDHA, NUDT3, PYGB, ATP6V1B2, RHEB, GOLGA7B, RPL5, SLITRK1, GMFB, STX1A, MRPS16, RPL9, SRI, EFHD2, PGRMC2, STAT1, EDIL3, ALDH2, RPL14, SPTBN2, HPCA, CTNNA2, SBDS, SKP1, HOOK3, CISD2, PITHD1, FUS, CROCC, TTR, TMOD2, RPL18, GNS, ATP5F1A, SH3GLB1, TCEAL6, EMC7, ZYX, SNX5, TCERG1, PKM, RPA3, APOOL, SPAG9, RALA, SVOP, RPL10A, GPM6A, ACTB, NDUFA12, C1QA, RPS7, GDA, NPM2, RPH3A, TMEM178B, APPL1, DSTN, SLC1A3, DMTN, DNAJC5, NUMBL, APOO, C6orf136, DCTN4, SDHA, HSPH1, MTURN, VPS29, AFG3L2, ANXA1, SNAP23, CCDC6, PAM
